Paper: PMC8963861
Gene lists read by software from the paper's tables and supplementary files (Rummagene). Names were converted to human gene symbols, whatever the organism studied; row order is not kept.

Column: DataSheet1.xlsx-Table_S2-Table_S2_Ferrotosis-related_genes
Caption: Click here for additional data file
Genes (41): CD44 BMAL1 HIF1A G6PD PLIN2 ALOX12B STAT3 LAMP2 PML MAPK3 TP53 ENPP2 FADS2 ATG4D RPL8 FTH1 PHKG2 YY1AP1 RB1 GPX4 TFR2 ISCU DUOX1 DUOX2 ZFP36 PGD IDH1 HRAS SLC1A5 CDKN1A SCP2 GOT1 HMOX1 SNX4 ATP5MC3 VDAC2 TF CAV1 ACSF2 PEBP1 ACVR1B
